Paper: PMC9886283 (part 163 of 238)
Gene lists read by software from the paper's tables and supplementary files (Rummagene). Names were converted to human gene symbols, whatever the organism studied; row order is not kept.

Column: Table1.XLSX-target_module_dn_symbol-Unnamed_119
Caption: Click here for additional data file
Genes (2424): A2M AAR2 AASDHPPT ABCA3 ABCB6 ABCC2 ABCC3 ABCC6 ABCE1 ABCG4 ABHD11 ABHD17A ABHD17B ABI3BP ABLIM3 ACAN ACAT1 ACBD3 ACE ACIN1 ACKR3 ACLY ACOT7 ACOT9 ACSF2 ACTB ACTL6B ACTR1B ACVRL1 ACYP2 ADAM10 ADAM11 ADAMDEC1 ADAMTS1 ADAMTS6 ADAMTS9 ADAMTSL2 ADCY9 ADD1 ADGRA3 ADGRL4 ADH1A ADH5 ADI1 ADIPOQ ADM ADM2 ADO AFAP1 AFF1 AFF4 AFG3L2 AGA AGAP2 AGFG1 AGFG2 AGO1 AGPAT4 AGPAT5 AK1 AKAP17A AKAP5 AKIP1 AKR1A1 AKR1C3 AKR7A2 AKR7A3 AKT1 ALAS1 ALCAM ALDH1A3 ALDH4A1 ALDH7A1 ALDOB ALG3 ALG6 ALOX5AP ALPL AMD1 AMOT AMPD1 AMPD2 AMPH ANAPC1 ANAPC5 ANG ANGPT2 ANKHD1 ANKLE2 ANKMY2 ANKRD26 ANP32E ANXA10 ANXA2 ANXA3 ANXA5 ANXA7 AOAH AOPEP AP1M2 AP1S2 AP2M1 AP3S1 AP4S1 APBB1IP APEX1 APEX2 APIP APLNR APOD APOM APOOL AQP5 AQR ARAP1 AREL1 ARF1 ARF3 ARF4 ARFIP2 ARHGAP1 ARHGAP32 ARHGDIA ARHGEF2 ARHGEF7 ARID4B ARIH1 ARL1 ARL6IP4 ARL6IP5 ARL8B ARMC1 ARMC7 ARMC8 ARMC9 ARMCX6 ARNT ARNT2 ARPC4 ARSD ASAH1 ASAP1 ASCC3 ASCL1 ASF1B ASIC3 ASPH ASPM ATAD2B ATAD5 ATAT1 ATF1 ATF7IP2 ATG3 ATG4A ATMIN ATN1 ATOSB ATOX1 ATP13A2 ATP1B1 ATP1B2 ATP2C2 ATP5F1D ATP5IF1 ATP5MC1 ATP5ME ATP5MF ATP5PF ATP6V0A2 ATP6V0E1 ATP6V0E2 ATP6V1B2 ATRAID ATRNL1 AUNIP AURKA AURKB AVPR1A AXL AZIN1 B3GAT3 B3GNT3 B4GAT1 BABAM1 BACE1 BAG1 BAG3 BAG4 BAK1 BASP1 BAZ1B BBS7 BCAP31 BCAR3 BCL10 BCL2L10 BCL2L13 BCL7B BCL9 BCLAF1 BDH1 BDH2 BEAN1 BET1 BET1L BID BIN1 BIRC3 BIRC5 BLMH BLNK BLVRA BLVRB BMAL1 BMP5 BMP7 BRD3 BRD8 BRD9 BRIP1 BRPF1 BRWD1 BSDC1 BTBD8 BTF3 BTRC BUB1 BUB1B BUD23 BUD31 BYSL BZW1 BZW2 C1D C1GALT1C1 C1QA C1RL C1S C1orf116 C1orf174 C1orf50 C2 C2CD5 C3orf18 C4BPB C7 C8orf33 CA2 CAB39L CABIN1 CABYR CACFD1 CACNA1C CACNA1G CACNG3 CACNG4 CALCOCO1 CALD1 CALHM2 CALU CANT1 CAPN11 CAPN15 CAPN6 CAPNS1 CAPZB CARD14 CARD9 CARHSP1 CASD1 CASK CASP5 CASP7 CAST CAT CAV1 CAVIN3 CBFA2T3 CBLN1 CBR4 CBX5 CBY1 CCDC102B CCDC121 CCDC134 CCDC177 CCDC28A CCDC6 CCDC85B CCDC86 CCDC88C CCDC93 CCHCR1 CCIN CCL11 CCL21 CCNA2 CCND3 CCNI CCNL2 CCR2 CCR4 CCS CCSER2 CCT2 CCT3 CCT4 CCT5 CCT7 CD151 CD164 CD2BP2 CD300C CD320 CD3G CD40 CD81 CD84 CD86 CD9 CDC123 CDC20 CDC25A CDC25B CDC42 CDC42BPA CDC42SE1 CDC7 CDCA8 CDCP1 CDH1 CDH13 CDH2 CDH6 CDH8 CDK1 CDK17 CDK2 CDK5R2 CDK7 CDK9 CDKL3 CDKN3 CDON CEBPB CEBPD CEBPZ CEMIP2 CENPA CENPF CENPM CENPN CENPU CEP192 CEP68 CEP85 CES2 CFB CHAC1 CHCHD2 CHFR CHM CHML CHMP2A CHMP2B CHMP4A CHMP6 CHMP7 CHORDC1 CHRNB1 CHST10 CHST7 CHSY1 CHTOP CIAO3 CISH CIT CKAP2 CLASP1 CLASP2 CLCF1 CLCN5 CLCN7 CLDN11 CLEC10A CLEC2B CLEC2D CLEC5A CLIC1 CLIC4 CLINT1 CLIP3 CLPP CLPX CLSTN1 CLTA CLTCL1 CLUH CMC2 CMTM6 CNDP2 CNIH1 CNOT1 CNOT6 CNOT9 CNTLN CNTNAP2 COASY COG2 COG4 COG7 COL13A1 COL16A1 COL4A1 COL8A2 COLEC11 COLGALT1 COMMD4 COPA COPB2 COPS7A COPS8 COQ10B COQ2 COQ4 CORO1C COTL1 COX15 COX16 COX5A COX6B1 COX7A1 COX7A2 COX7A2L COX7C COX8A COXFA4 CPD CPE CPLANE1 CPLX2 CPNE1 CPNE3 CPNE7 CPOX CRABP1 CRABP2 CREBBP CREG1 CRK CRLF3 CRMP1 CRTAP CRTC1 CRY1 CS CSDE1 CSF2 CSNK1G1 CSPG4 CSRNP3 CSRP1 CSRP2 CSTF2T CTBP1 CTDSP2 CTNNA2 CTNNAL1 CTNNBL1 CTPS2 CTR9 CUL4A CUL4B CUL7 CUX2 CWF19L1 CXCL3 CXXC1 CYBA CYC1 CYP27A1 CYP2C9 CYP2D6 CYP4F11 CYP7B1 CYTH1 CYTH2 CYTH4 DAG1 DAP3 DCAF1 DCAF15 DCAF4 DCHS1 DCK DCLK2 DCLRE1A DCLRE1B DCP1A DCP2 DCPH1 DCPS DCTD DCTPP1 DCX DDAH1 DDAH2 DDHD2 DDIT4 DDOST DDX19A DDX39A DDX41 DDX42 DDX46 DDX50 DEAF1 DECR1 DEK DENND2A DENND5A DENR DEPDC5 DFFA DGCR2 DGKQ DGKZ DGLUCY DHCR7 DHFR DHODH DHRS1 DHTKD1 DHX15 DHX58 DIAPH1 DIP2A DIPK1A DKK1 DKK3 DLD DLEC1 DLGAP5 DLK2 DLX5 DMPK DNAJB1 DNAJB5 DNAJB6 DNAJC1 DNAJC10 DNAJC12 DNAJC17 DNAJC28 DNAJC4 DNAJC8 DNAJC9 DNTTIP2 DOK3 DPF1 DPF2 DPH2 DPP6 DPP8 DPY19L1 DPYSL2 DPYSL4 DRAP1 DRC3 DSCC1 DST DTX3 DTYMK DUSP11 DUSP3 DUSP6 DVL1 DYNC2H1 DYNLRB1 E2F1 E2F3 EAPP EBLN2 EBNA1BP2 EBP ECD ECHS1 ECI2 EDEM3 EDN1 EEF1A1 EEF1A2 EEF1E1 EFCAB11 EFCAB14 EFCC1 EFHC1 EFHD2 EFNA3 EFNB1 EFR3B EGLN3 EHBP1 EIF2D EIF2S2 EIF3E EIF3F EIF4A1 EIF4A3 EIF4B EIF4E EIF4EBP1 EIF4G1 EIF5 ELF1 ELF2 ELF3 ELOVL4 ELOVL6 ELP1 EMC1 EMC8 EMC9 EMCN EML1 EMP2 ENPEP ENTPD1 ENTR1 ENTREP2 EP400 EPB41L4A EPB41L5 EPHA5 EPHB1 EPHB4 EPOR EPRS1 ERAL1 ERBB2 ERBB4 ERCC1 ERCC2 ERCC6L ERG28 ERH ERI2 ERI3 ERLIN1 ESD ESF1 ESRRG ETAA1 ETF1 ETFB ETFDH ETV3 ETV7 EXO1 EXOSC8 EXOSC9 EXT1 EXTL3 EYA4 EZH2 F13A1 FAAP100 FABP5 FADS1 FADS3 FAM114A2 FAM149A FAM162A FAM163A FAM169A FAM216A FAM50A FANCI FAS FASTKD2 FASTKD5 FAU FBL FBXL6 FBXO11 FBXO38 FBXO42 FBXO7 FCGR2B FCRL2 FDFT1 FDPS FEZF2 FFAR3 FGD2 FGF12 FGF13 FGF5 FGFR2 FGGY FH FHIP2B FHOD3 FIBP FKBP1A FKBP4 FKRP FLNA FLOT2 FLT1 FMNL1 FMO3 FN1 FN3KRP FNDC4 FOLR2 FOLR3 FOXC2 FOXG1 FOXI1 FOXK2 FOXM1 FRMPD4 FSTL1 FSTL3 FTL FUT1 FUT3 FUT8 FXYD3 FZD1 FZD10 G3BP1 G6PD GAA GAB1 GABBR2 GABRA4 GABRB1 GABRD GADD45GIP1 GAL3ST1 GAL3ST4 GALE GALNT11 GANAB GAREM1 GAS1 GATA3 GATA4 GATA6 GATB GATD3 GCAT GCFC2 GCK GCKR GCLM GDAP1L1 GDAP2 GDF10 GDF15 GEMIN2 GFAP GFOD1 GFUS GGCX GGH GGNBP2 GHITM GID4 GINS3 GINS4 GIPC1 GJA1 GJA5 GJB1 GLB1 GLOD4 GLRX2 GLUD1 GLUL GMEB2 GMFB GMIP GMPR2 GMPS GNA11 GNAL GNAS GNPDA1 GNRH1 GOLGA1 GOLGA3 GOLGA7 GOLGA8A GOLT1B GOT2 GPALPP1 GPATCH3 GPBP1L1 GPC4 GPD1L GPI GPLD1 GPN1 GPN2 GPR107 GPR37L1 GPR65 GPS1 GPX1 GRAP GRAP2 GRB7 GRIA4 GRIK1 GRIK4 GRIK5 GRIN1 GRP GRPEL1 GRSF1 GSAP GSDMD GSE1 GSK3A GSS GSTA4 GSTP1 GSTZ1 GTF2E1 GTF2F1 GTF2H5 GTF3C4 GTPBP3 GTPBP8 GTSE1 GYPC GYS1 GZMH GZMK GZMM H1-0 H1-2 H2AC6 H2AZ1 H2BC11 H2BC12 H6PD HACD3 HADH HAT1 HAUS4 HAUS5 HAX1 HBP1 HDAC11 HDAC2 HDAC6 HDDC2 HDGFL3 HDLBP HEATR3 HERC4 HES2 HEXA HGH1 HIF1AN HIP1 HIPK3 HJURP HK2 HLA-DMB HLA-E HLTF HMBS HMCES HMG20B HMGB1 HMGB2 HMGB3 HMGCS1 HMGN2 HMGXB3 HNRNPA0 HNRNPAB HNRNPD HNRNPF HNRNPK HNRNPR HNRNPUL1 HOXA10 HOXA11 HOXA2 HOXA3 HOXA7 HOXB7 HOXB9 HOXC8 HOXD3 HOXD9 HPN HPS1 HPS4 HROB HSD17B10 HSD17B6 HSP90AA1 HSPA1A HSPA6 HSPA8 HSPB3 HSPBP1 HSPD1 HTATSF1 HTR2A HTRA1 HYAL1 HYAL4 IARS1 ICAM5 ICE1 IDO1 IDUA IER3 IER5 IFFO1 IFI16 IFI44L IFNAR1 IFRD1 IFRD2 IFT20 IFT22 IGF1R IGF2BP2 IGFBP2 IGFBP6 IGSF6 IKBKB IKBKG IKZF3 IL10RA IL15RA IL1B IL24 IL33 IL36R IL4R IMP4 IMPA2 IMPDH1 ING2 INPP5A INPP5J INPPL1 INSIG1 INSR INTS13 IPO13 IQGAP1 IQSEC1 IQSEC3 IRAK1 IRAK4 IRF6 IRS1 ITGAE ITGB1 ITGB3BP ITGB5 ITPKB ITPR2 JARID2 JHY JMJD4 JMJD6 JPH2 JPT1 JUP KANK1 KANK2 KANK3 KANSL1L KAT5 KAT6A KAT7 KATNIP KCMF1 KCNAB2 KCNAB3 KCNB1 KCND1 KCND2 KCNH6 KCTD13 KCTD14 KDELR2 KDM2A KDM3A KERA KHDRBS1 KHDRBS2 KIAA0319 KIAA0930 KIF11 KIF14 KIF15 KIF16B KIF18A KIF20A KIF2C KIFBP KIFC1 KIRREL1 KL KLC1 KLF13 KLF3 KLF7 KLHL18 KLHL20 KLHL23 KLHL24 KLHL25 KLHL26 KLHL4 KLK12 KLRD1 KLRF1 KNL1 KNTC1 KPNA2 KPNA6 KREMEN2 KRT10 KRT23 KRT32 KRT37 KRT6A KRT6B KTN1 LACTB2 LAMA2 LAMB2 LAMB4 LAMC1 LAMP3 LAMTOR3 LARP1 LARP4 LARS2 LASP1 LAT2 LATS1 LBR LCOR LDB2 LDHB LDLR LDLRAP1 LEF1 LEPR LGALS1 LIG1 LIN37 LIN7A LIN7C LIPA LMBR1L LMNB1 LMNB2 LMO3 LMTK1 LMTK2 LOXL1 LPAR1 LPCAT4 LRBA LRFN3 LRIF1 LRP10 LRPAP1 LRRC1 LRRC15 LRRC20 LRRC59 LRRFIP1 LRRK1 LSM14A LSM2 LSM3 LSM4 LSM5 LSM6 LSM8 LST1 LTBP3 LTBP4 LUC7L2 LXN LY6G6C LY6H LY75 LYPLA1 LYRM1 LYRM4 LYST LYZ LZTS1 M6PR MAB21L4 MACF1 MACO1 MACROD1 MAD2L1 MAGED1 MAGEF1 MAGI2 MAK16 MAN1C1 MAN2C1 MAP1B MAP2 MAP2K1 MAP2K2 MAP2K3 MAP2K4 MAP2K5 MAP2K7 MAP3K11 MAP3K13 MAP3K2 MAP3K3 MAP3K4 MAP3K5 MAP3K7CL MAP3K9 MAP4 MAP4K2 MAP4K3 MAPK1 MAPK10 MAPK13 MAPK3 MAPKAP1 MAPRE3 MARCKS MARCKSL1 MAST1 MAST4 MAT2A MAU2 MAX MBD4 MBOAT7 MC4R MCFD2 MCM2 MCM3 MCM3AP MCMBP MCPH1 MCRS1 MCTS1 MCUB MDFIC ME1 ME2 MED1 MED12 MED13 MED23 MED24 MED25 MED27 MED28 MED8 MEF2C MEGF8 MEIS2 MELK MEST METAP1 METTL22 METTL2B MFAP2 MFN2 MFSD1 MGAT4C MGST2 MICAL2 MICU1 MIF MIS18A MKI67 MKNK1 MLANA MLEC MLF1 MLLT11 MMADHC MMP15 MMP19 MMP2 MMP9 MOAP1 MOCS1 MOCS2 MON1B MORC3 MOSPD3 MOXD1 MPC2 MPG MPHOSPH9 MPI MPPED1 MPPED2 MPRIP MPZL1 MRE11 MRFAP1L1 MRGBP MRPL12 MRPL19 MRPL20 MRPL33 MRPL39 MRPL4 MRPL42 MRPL58 MRPL9 MRPS16 MRPS28 MRPS33 MRPS35 MRPS7 MS4A1 MSMO1 MSR1 MSRB1 MSRB2 MST1 MT1F MT1X MT2A MTA1 MTAP MTCH2 MTCL1 MTFR1 MTHFS MTMR2 MTMR6 MTNAP1 MTO1 MTR MVD MXI1 MYBBP1A MYBL2 MYBPH MYC MYCBP MYCT1 MYDGF MYL12B MYL5 MYL6B MYL9 MYO10 MYO1B MYO1D MYO1F MYO9B MYOZ3 MZT2A N4BP2L1 N4BP3 NAA10 NAA15 NAA35 NAA40 NAAA NAGPA NAT10 NBN NBPF10 NCAPG NCAPG2 NCAPH NCBP1 NCDN NCF2 NCK2 NCOR1 NCOR2 NCR3 NDC1 NDNF NDUFA3 NDUFA6 NDUFA9 NDUFAF3 NDUFAF4 NDUFB11 NDUFB3 NDUFC1 NDUFV1 NECAB2 NEDD4L NEK11 NEMP1 NENF NEO1 NET1 NEUROD6 NF1 NFATC4 NFIB NFKBIE NHP2 NIBAN1 NIN NINJ1 NIPA2 NIPBL NIPSNAP1 NIPSNAP3B NISCH NIT1 NIT2 NKIRAS2 NMD3 NME4 NME7 NMI NMT1 NOAZFP NOL12 NOLC1 NOP2 NOP56 NPDC1 NPEPL1 NPHP4 NPM1 NPM3 NPRL3 NPTX2 NR2F2 NR2F6 NR4A1 NR4A3 NRAS NRBF2 NRIP1 NRP2 NRXN1 NRXN2 NSD3 NSL1 NSMF NT5DC2 NT5DC3 NTSR2 NUCKS1 NUCLEOLIN NUDT1 NUDT2 NUP188 NUP37 NUP43 NUP50 NUP54 NUP62 NUP88 NUP93 NVL NXPH4 NXT1 OAS3 OAT OCRL OGDH OGFRL1 OGG1 OLAH OLFML3 ORC2 ORMDL2 OSGEPL1 OSMR OTUD4 OVOL2 OXCT1 OXSM P3H4 PABPC1 PACC1 PAFAH1B1 PAFAH1B3 PAFAH2 PAICS PAK1IP1 PAK4 PAK5 PALS1 PAM PAN2 PAOX PAPSS2 PARP2 PASK PAX3 PAX8 PBK PBXIP1 PCBD1 PCDH1 PCDH12 PCDH7 PCDH8 PCDHB6 PCGF2 PCK1 PCM1 PCMT1 PCNA PCNX2 PCNX4 PCP4 PCSK2 PCSK6 PCYOX1 PCYOX1L PDE10A PDE7B PDGFB PDGFC PDGFRB PDIA5 PDK1 PDPN PDS5A PDXDC1 PDZD8 PEG10 PER1 PER3 PEX3 PFDN1 PFDN6 PFKL PFN1 PGAM1 PGD PGLS PGM1 PGM5 PGPEP1 PGRMC1 PHB2 PHC3 PHF1 PHF2 PHF20L1 PHF7 PHGDH PHKB PHKG1 PHLDA2 PHLDB1 PI4KA PIGC PIGF PIK3C2B PIK3CA PIK3R1 PIK3R3 PIK3R5 PIN1 PIN4 PIP4K2C PITPNM1 PITRM1 PKD1 PKMYT1 PKP3 PLA2G15 PLA2G4A PLA2R1 PLAUR PLCH2 PLD3 PLEC PLEKHA2 PLEKHA5 PLEKHM1 PLEKHO1 PLEKHO2 PLK1 PLN PLOD1 PLPBP PLPPR4 PLS1 PLTP PLXNA1 PLXNB2 PLXNB3 PLXND1 PMM1 PMM2 PMPCB PMS1 PMVK PNKP PNO1 PNP PODXL POLD1 POLD2 POLD4 POLE POLE2 POLE3 POLR2A POLR2B POLR2C POLR2D POLR2I POLR2L POLR3D POLR3G PON3 POP1 POP4 POP5 POU3F1 PPA2 PPCS PPIA PPIB PPIC PPIE PPIH PPIL2 PPIP5K1 PPL PPP1CA PPP1CC PPP1R12A PPP1R16B PPP1R37 PPP1R3C PPP1R9A PPP2R2A PPP2R3A PPP2R5A PPP4R2 PPP6R2 PPP6R3 PRAF2 PRAMEF10 PRC1 PRDM2 PRDX1 PRDX4 PRDX6 PRELP PREP PRG4 PRICKLE3 PRKAG1 PRKAR2B PRKCA PRKDC PRKG1 PRMT1 PRMT5 PROCR PROS1 PROSER1 PRPF38B PRPF39 PRPF4 PRPH2 PRPS1 PRPS2 PRR36 PRR7 PRRC1 PRRC2B PRSS16 PSIP1 PSMA3 PSMA5 PSMA6 PSMA7 PSMB5 PSMB8 PSMD13 PSMD3 PSMD4 PSMD6 PSMD9 PSME1 PSME2 PSME4 PSMG1 PTAFR PTBP1 PTCD2 PTDSS1 PTDSS2 PTGDS PTGES2 PTGES3 PTGIR PTH1R PTK2 PTMA PTN PTOV1 PTP4A3 PTPN12 PTPRE PTPRF PTPRO PTTG1 PTX3 PUM1 PUS1 PWP1 PXDN PXMP2 PYCR3 PYGL QPRT QTGAL QTRT1 R3HCC1 RAB13 RAB1B RAB32 RAB33B RAB5A RAB6A RACGAP1 RAD51 RAD51B RAD51C RAD52 RAD9A RAE1 RAF1 RALGPS2 RALYL RAN RANBP10 RAP1A RAP1GDS1 RAP2B RARA RARG RASGRP3 RASIP1 RASL11B RASSF1 RBBP4 RBL1 RBM23 RBM3 RBM34 RBM41 RBM8A RBMX RC3H2 RCAN1 RCHY1 RCN1 REL RELB REPIN1 RER1 RESF1 RETREG3 REV1 RFC2 RFC5 RFX3 RFX7 RFXANK RFXAP RGCC RGS16 RGS2 RGS20 RHBDD3 RHBDF2 RHBG RHEB RHOA RHOBTB3 RHOC RHOT1 RHOT2 RIC3 RIDA RIMS1 RING1 RIOK3 RIOX2 RIT1 RLF RMI1 RNASEH1 RND1 RNF10 RNF123 RNF126 RNF19A RNF19B RNF2 RNF44 RNF6 RNH1 RNMT RNPEP RNPEPL1 RNPS1 ROR2 RPA1 RPAP2 RPGR RPH3A RPH3AL RPIA RPL11 RPL14 RPL15 RPL17 RPL19 RPL22 RPL24 RPL27 RPL27A RPL32 RPL34 RPL36AL RPL37A RPL4 RPL5 RPL7A RPLP0 RPLP1 RPLP2 RPP30 RPP40 RPRD1A RPS12 RPS13 RPS14 RPS15A RPS16 RPS2 RPS23 RPS24 RPS27 RPS27L RPS29 RPS3A RPS4X RPS4Y1 RPS5 RPS6 RPS6KA3 RPS6KA6 RPS9 RPSA RRAGA RRAGB RRAS2 RRM1 RRP15 RRP1B RRP9 RSAD1 RSAD2 RSL1D1 RSRC1 RTL8A RTN3 RTRAF RUFY1 RUVBL1 RWDD2B RXYLT1 RYR2 S100A10 S100A13 S100PBP SAC3D1 SACM1L SAE1 SAMD4A SAMD4B SAP130 SARDH SART1 SART3 SAT1 SCARB1 SCCPDH SCGB1D2 SCN2B SCN4A SCN8A SCNN1D SDC1 SDC2 SDC3 SDF2L1 SDHB SDHD SEC14L1 SEC16A SEC23A SEC23IP SEC24B SEC24C SEC61A1 SEC61B SEC61G SEC62 SELPLG SEMA3F SEMA4F SEMA5A SEMA6C SEPHS2 SERBP1 SERF2 SERINC1 SERP1 SERPINB6 SERPINE2 SERPINI1 SETD3 SEZ6L2 SF1 SF3B2 SF3B5 SFN SFPQ SFRP1 SFXN1 SGF29 SH3BGRL3 SH3BP4 SH3GL2 SH3GLB2 SHC1 SHFL SHLD2 SHMT1 SHMT2 SHOC2 SHOX2 SHTN1 SIAH1 SIGLEC7 SIRT2 SIRT4 SIVA1 SIX2 SKAP1 SKIC2 SKIC8 SKP1 SKP2 SLBP SLC11A1 SLC12A6 SLC14A2 SLC15A3 SLC16A1 SLC16A2 SLC16A4 SLC19A1 SLC1A3 SLC1A6 SLC20A1 SLC25A12 SLC25A13 SLC25A15 SLC25A17 SLC25A37 SLC25A4 SLC26A4 SLC26A6 SLC28A3 SLC2A10 SLC2A3 SLC35F2 SLC37A4 SLC38A12 SLC3A2 SLC4A4 SLC52A1 SLC61A1 SLC66A2 SLC6A12 SLC6A16 SLC6A8 SLC6A9 SLC7A1 SLC7A5 SLC8A1 SLC9A2 SLC9A7 SLIRP SMARCA4 SMARCA5 SMARCC1 SMARCD2 SMARCE1 SMC4 SMG1 SMG5 SMG6 SMIM7 SNAI2 SNAPC1 SNCB SND1 SNF8 SNRNP25 SNRNP40 SNRNP70 SNRPA SNRPB2 SNRPD1 SNRPD2 SNRPD3 SNRPE SNRPF SNRPG SNRPN SNTB1 SNTB2 SNU13 SNW1 SNX10 SNX13 SNX16 SNX6 SNX7 SOD3 SORD SOWAHC SOX15 SOX18 SP4 SPAG1 SPAG5 SPAG9 SPATA20 SPCS1 SPN SPOCK2 SPOCK3 SPRING1 SPTBN4 SPTLC2 SRD5A1 SREBF2 SRM SRP72 SRPK2 SRPK3 SRPRB SRPX SRRD SRRM2 SRSF11 SRSF6 SS18L2 SSB SSBP1 SSNA1 SSR1 SSR3 SSX7 ST18 ST3GAL2 STAB1 STAG2 STAT6 STC1 STIL STIM1 STK25 STK39 STK4 STMN1 STMN3 STN1 STRAP STT3A STUB1 STX12 STX7 STX8 STXBP1 STXBP3 STXBP5L SUCLG1 SULF1 SUPT5H SUPT7L SUPV3L1 SUSD6 SUV39H1 SUZ12 SYF2 SYK SYN1 SYNCRIP SYNDIG1 SYNGR2 SYNRG SYP SYPL1 TADA3 TAF10 TAF1C TAF5L TAF9 TALDO1 TANC2 TANK TAS2R16 TASOR TATDN2 TAX1BP3 TBC1D22A TBC1D5 TBL1XR1 TBX21 TBX6 TBXA2R TCAF1 TCEAL2 TCF20 TCF7 TCFL5 TCIM TCN1 TDG TECR TEFM TEK TEKT2 TENT4A TENT5C TERF2IP TES TESK1 TESK2 TET3 TEX10 TEX2 TEX261 TFB1M TFB2M TFDP1 TFG TFPI TFPT TFR2 TGFB1 TGFB1I1 TGFBI TGFBR3 TGFBRAP1 TGIF1 THAP3 THBS4 THOC5 THTPA THUMPD1 THUMPD2 THYN1 TIMELESS TIMM17B TIMM8A TIMM9 TIMP2 TIPIN TLK1 TLK2 TM4SF1 TM4SF5 TM6SF1 TM9SF2 TM9SF3 TMA16 TMBIM6 TMC5 TMED1 TMED10 TMED3 TMEFF1 TMEM100 TMEM106B TMEM109 TMEM11 TMEM126B TMEM127 TMEM140 TMEM144 TMEM147 TMEM151B TMEM165 TMEM177 TMEM185B TMEM208 TMEM222 TMEM223 TMEM231 TMEM242 TMEM243 TMEM260 TMEM267 TMEM268 TMEM35A TMEM41B TMEM50A TMEM53 TMEM63A TMEM9B TMF1 TMOD1 TMPO TMX1 TNFRSF12A TNFRSF17 TNFRSF21 TNFRSF4 TNFSF10 TNFSF15 TNK1 TNNI3K TNPO1 TNRC6B TNS2 TNXB TOLLIP TOM1L1 TOMM34 TOMM40 TOMM70 TOP2A TOP2B TOP3B TOPBP1 TOPORS TOR1A TP53BP1 TP53BP2 TPCN1 TPGS2 TPI1 TPM1 TPPP3 TPR TPRA1 TPRKB TPX2 TRA2B TRAIP TRAPPC11 TRAPPC3 TRAPPC6A TREX2 TRIAP1 TRIB1 TRIM13 TRIM2 TRIM28 TRIM31 TRIM36 TRIM46 TRIM8 TRIP10 TRIP13 TRMT1 TRMT112 TRNAU1AP TROAP TRPC6 TSHZ2 TSKS TSLIG3A TSPAN14 TSPAN15 TSPAN2 TSPAN4 TSPAN6 TSPO TSPYL2 TSR1 TSR3 TST TTBK2 TTC19 TTC31 TTC38 TTC4 TTLL1 TTLL12 TTN TUBB TUBB3 TUBB4B TUBB6 TUBG1 TUBGCP4 TWF2 TXLNA TXN TXN2 TXNL1 TXNRD1 TYK2 TYMS U2AF2 UAP1 UBA2 UBA5 UBE2A UBE2B UBE2C UBE2D2 UBE2D4 UBE2E1 UBE2H UBE2K UBE2L3 UBE2L6 UBE2M UBE2S UBE2V2 UBE2Z UBE3C UBE4A UBFD1 UBOX5 UBP1 UCHL3 UCK2 UCP2 UFL1 UGDH UNC119B UNC13A UNC5C UNC93A UNG UQCR10 UQCRC1 UQCRC2 URGCP UROS USF2 USO1 USP1 USP12 USP16 USP22 USP27X USP47 UST UTP11 UTP18 UTP25 UTP3 UTP6 UXT VAC14 VAMP1 VAPA VAT1 VBP1 VCL VCPIP1 VDAC1 VIPR1 VKORC1 VPS13B VPS26A VPS35 VPS37C VPS4B VPS52 VPS53 VSTM4 VWF WASF1 WASHC3 WBP4 WDCP WDR1 WDR11 WDR12 WDR19 WDR33 WDR6 WDR70 WDR74 WDR82 WFDC1 WHRN WIPF2 WNT4 WNT5A WNT5B WRAP73 WSB1 WWC1 XBP1 XCL1 XK XKR8 XPO1 XPO4 XPO7 XRCC1 YBX3 YEATS2 YEATS4 YES1 YIF1A YIPF4 YJU2 YLPM1 YME1L1 YPEL1 YTHDC1 YTHDF2 YTHDF3 YWHAB ZBP1 ZBTB17 ZBTB3 ZBTB38 ZBTB7A ZBTB7B ZC3H11A ZC3H14 ZC3HAV1 ZDHHC11 ZDHHC24 ZDHHC3 ZDHHC6 ZER1 ZFHX2 ZFP2 ZFP64 ZFPM2 ZFR2 ZHX3 ZKSCAN4 ZKSCAN8 ZMYM4 ZNF117 ZNF197 ZNF215 ZNF254 ZNF264 ZNF276 ZNF277 ZNF280D ZNF281 ZNF282 ZNF3 ZNF324 ZNF331 ZNF33B ZNF343 ZNF354A ZNF385D ZNF395 ZNF415 ZNF440 ZNF444 ZNF467 ZNF500 ZNF516 ZNF550 ZNF586 ZNF593 ZNF609 ZNF667 ZNF669 ZNF74 ZNF750 ZNF75D ZNF783 ZNHIT2 ZNHIT3 ZSCAN12 ZSCAN16 ZSCAN31 ZSCAN9 ZSWIM1 ZWILCH ZWINT ZZEF1
